Paper: PMC8734245 (part 2 of 2)
Source: Rummagene, which extracts columns of genes from supplementary tables. Genes are given as human symbols even where the study used another organism, and not in the table's order.

Column: 12967_2021_Article_3204.nxml--Gene_symbol
Caption: role of FZD2 in the pathological progression of IMPA. Hub genes of the other **5**  The hub genes of 6 tumor-associated gene modulesIL6FZD2IL1BAURKASRCCENPE
Genes (21): C9orf50, BPIFB2, EMILIN1, CLU, COL23A1, CSPG4, COMP, ENO2, APLN, ACAN, COL11A2, COL2A1, CA9, FZD2, CERS6, FZD8, CILP2, GAP43, COL11A1, CERS1, BGN

Column: 12967_2021_Article_3204.nxml--Gene_symbol_1
Caption: role of FZD2 in the pathological progression of IMPA. Hub genes of the other **5**  The hub genes of 6 tumor-associated gene modulesIL6FZD2IL1BAURKASRCCENPE
Genes (20): STRA6, TLL2, SCX, NPW, PROC, NES, MATN3, GPC1, HS3ST6, NOS1, MFAP2, NOTUM, TREM2, SLC2A4, SERPINA1, GP1BB, LEFTY2, GRIN2C, SLC2A1, RBP4

Column: 12967_2021_Article_3204.nxml--Hub_gene
Caption: role of FZD2 in the pathological progression of IMPA. Hub genes of the other **5**  The hub genes of 6 tumor-associated gene modulesIL6FZD2IL1BAURKASRCCENPE
Genes (6): SRC, IL6, IL1B, AURKA, CENPE, FZD2
